Paper: PMC6944100
Gene lists read by software from the paper's tables and supplementary files (Rummagene). Names were converted to human gene symbols, whatever the organism studied; row order is not kept.

Column: MOL2-14-8-s003.docx-0-Unnamed_0
Caption: marker in plasma between cases and controls in both sets are summarized in Table **S2**  Table S2. Diagnostic performance of all 275 proteins markers in discovery and validation set for all‐stage CRC detection  Click here for additional data file
Genes (208): ALCAM ANXA1 AREG ARNT AXL AZU1 BACH1 BIRC2 BTN3A2 CA9 CCL11 CCL15 CCL16 CCL24 CCN1 CD160 CD163 CD207 CD27 CD28 CD48 CD70 CD83 CD93 CDH5 CDKN1A CDSN CEACAM1 CEACAM5 CHI3L1 CHIT1 CKAP4 CLEC4A CLEC4C CLEC4D CLEC4G CLEC6A CLEC7A CNTN1 CNTNAP2 COL1A1 CPA1 CPB1 CPE CRNN CSTB CTSD CTSV CTSZ CXADR CXCL12 CXCL13 CXCL16 DAPP1 DCBLD2 DCTN1 DFFA DGKZ DLL1 DPP10 EDAR EGF EGFR EGLN1 EIF4G1 EIF5A EPHA2 EPHB4 ERBB2 ERBB3 ERBB4 FABP4 FADD FAM3B FAS FASLG FCRL3 FCRL6 FCRLB FGF2 FURIN FXYD5 GALNT3 GLB1 GP6 GPC1 GPNMB GRN GZMB GZMH HCLS1 HEXIM1 HGF HNMT HSD11B1 HSPG2 ICA1 ICOSLG IFNLR1 IGF1R IL10 IL12RB1 IL5 IL6 IRAK1 IRAK4 IRF9 ITGA11 ITGA6 ITGAV ITGB2 ITGB5 ITGB6 ITM2A JUN KITLG KLK11 KLK13 KLK6 KLRD1 KPNA1 KRT19 LAG3 LAMP3 LILRB4 LTBR LY75 LY9 LYN LYPD3 MASP1 MB MEPE MGMT MIA MILR1 MPO MSLN NCR1 NECTIN4 NF2 NFATC3 NTF4 PADI2 PCSK9 PGLYRP1 PI3 PIK3AP1 PLXNA4 PODXL PON3 PPP1R9B PPY PRDX1 PRDX3 PRDX5 PRKCQ PRTN3 PSIP1 PTH1R RARRES2 RET RETN RIGI RSPO3 S100A11 S100A4 SCAMP3 SCGB3A2 SDC1 SELE SELP SEZ6L SH2B3 SH2D1A SIT1 SPARC SPON1 SPP1 SPRY2 SRPK2 STC1 TANK TCL1A TFF3 TFPI TIMP4 TLR3 TNFRSF10C TNFRSF11B TNFRSF14 TNFRSF19 TNFRSF4 TNFRSF6B TNFSF10 TNFSF13 TNFSF13B TPSAB1 TRAF2 TREM1 TRIM21 TRIM5 TXLNA VEGFA VIM WFDC2 XPNPEP2 ZBTB16

Column: MOL2-14-8.nxml--Name
Caption: early‐ and late‐stage CRC detection in discovery and validation sets are presented in Table **4**  Diagnostic performance of individual markers identified in signatures for detecting early‐ and late‐stage CRC in discovery and validation sets. Se, sensitivity; Sp, specificityDiscovery setP‐valAREGCEAGZMBIL6ITGA11ITGAVKRT19MASP1MCP1NTproBNPOPNPON3RARRES2S100A4TRTRAPTRAIL
Genes (12): AREG CCL2 GZMB ITGAV KRT19 MASP1 PON3 RARRES2 S100A4 SPP1 TNFSF10 TRAP

Column: MOL2-14-8.nxml--Marker
Genes (14): AREG CCL2 GZMB IL6 ITGA11 ITGAV KRT19 MASP1 PON3 RARRES2 S100A4 SPP1 TNFSF10 TRAP

Column: MOL2-14-8-s005.xlsx-ST4-Supplementary_Table_4_Diagnostic_performance_of_the_individual_markers_for_detection_of_CRC_in_discovery_and_validation_sets_stratified_by_cancer_location; MOL2-14-8-s005.xlsx-ST4-Unnamed_16
Caption: discovery and validation sets for individual markers and multimarker signature are presented in Tables **S4**  Table S4. Diagnostic performance of the individual markers for detection of CRC in discovery and validation sets stratified by cancer location  Click here for additional data file
Genes (207): ABL1 ALCAM ANXA1 AREG ARNT AXL AZU1 BACH1 BIRC2 BTN3A2 CA9 CCL11 CCL15 CCL16 CCL24 CCN1 CD160 CD163 CD207 CD27 CD28 CD48 CD70 CD83 CD93 CDH5 CDSN CEACAM1 CEACAM5 CHI3L1 CHIT1 CKAP4 CLEC4A CLEC4C CLEC4D CLEC4G CLEC6A CLEC7A CNTN1 CNTNAP2 COL1A1 CPA1 CPB1 CPE CRNN CSTB CTSD CTSV CTSZ CXADR CXCL12 CXCL13 CXCL16 DAPP1 DCBLD2 DCTN1 DFFA DGKZ DLL1 DPP10 EDAR EGF EGFR EGLN1 EIF4G1 EIF5A EPHA2 EPHB4 ERBB2 ERBB3 ERBB4 FABP4 FADD FAM3B FAS FASLG FCRL3 FCRL6 FCRLB FGF2 FURIN FXYD5 GALNT3 GLB1 GPC1 GPNMB GRN GZMB GZMH HCLS1 HEXIM1 HGF HNMT HSD11B1 HSPG2 ICA1 ICOSLG IFNLR1 IGF1R IL10 IL12RB1 IL5 IL6 IRAK1 IRAK4 IRF9 ITGA11 ITGA6 ITGAV ITGB2 ITGB5 ITGB6 ITM2A JUN KITLG KLK11 KLK13 KLK6 KLRD1 KPNA1 KRT19 LAG3 LAMP3 LILRB4 LTBR LY75 LY9 LYN LYPD3 MASP1 MB MEPE MGMT MIA MILR1 MPO MSLN NCR1 NECTIN4 NF2 NFATC3 NTF4 PADI2 PCSK9 PGLYRP1 PI3 PIK3AP1 PLXNA4 PODXL PON3 PPP1R9B PPY PRDX1 PRDX3 PRDX5 PRKCQ PRTN3 PSIP1 PTH1R RARRES2 RET RETN RIGI RSPO3 S100A11 S100A4 SCAMP3 SCGB3A2 SDC1 SELE SELP SEZ6L SH2B3 SH2D1A SIT1 SPARC SPON1 SPP1 SPRY2 SRPK2 STC1 TANK TCL1A TFF3 TFPI TIMP4 TLR3 TNFRSF10C TNFRSF11B TNFRSF14 TNFRSF19 TNFRSF4 TNFRSF6B TNFSF10 TNFSF13 TNFSF13B TPSAB1 TRAF2 TREM1 TRIM21 TRIM5 TXLNA VEGFA VIM WFDC2 XPNPEP2 ZBTB16
